Gene lists read by software from the paper's tables and supplementary files (Rummagene). Names were converted to human gene symbols, whatever the organism studied; row order is not kept.

Genes (263): NAMPT, SERPINA1, KLF4, CCL14, TPSB2, SAMSN1, CP, PRDM1, RHEX, CXCL3, IRF7, CD69, KLF15, PRKG2, FYB1, CCIN, LCP1, MYOC, OXTR, RUBCNL, CADM3, ACTC1, NR4A2, ETV7, PPP1R15A, SLC11A1, CD163, SLAMF7, LYZ, CXCL10, ADH1B, FOS, GRIN2B, APOLD1, SLC5A7, SGK1, SLAMF6, CEBPD, MCOLN2, HSPB3, SIDT1, FCMR, RAB27B, ARL4C, SERTAD1, HES4, PKIA, ADAMTS4, KIT, CSRNP1, LIF, CNTF, CTXN1, MCL1, IKZF1, NLRP3, FOLH1, GBP5, GDF15, RASD1, RNF157, MTCL1, RIPOR3, ACTA1, CH25H, MAPK15, MYC, HLA-DQA1, ARC, CHAC2, CXCL8, FMO2, CXCR4, IRF4, CR1, OSM, UFSP1, CCL4L2, GALNT15, FADD, CPNE6, PLAUR, C5AR1, RGS16, CD300E, TAGAP, CD83, ADAMTSL5, CCN1, JUN, TLR2, ST3GAL5, ATF3, EIF4A1, PNRC1, TNFAIP3, ST14, TOX, RSAD2, CDH19, DUSP1, MS4A2, HOPX, RASGEF1B, PRLR, MX2, EPSTI1, EGR2, MISFA, B3GNT5, ADGRG4, TLR1, CCL4, HSD11B1, CCBE1, ZNF671, IL33R, ADAMTS1, LILRA1, GPR183, HSH2D, KLHL35, PTGS2, CCL8, CCR1, MSR1, USP18, EGR3, SH3RF2, TASL, BTG2, ADA2, TPSAB1, DUSP5, ABCA6, GADD45B, CTLA4, JAML, SELL, RBKS, SLC25A25, TMEM158, PTPRC, TNFSF9, TREM1, SYN3, ERC2, HSPB1, STAT1, NR4A1, CLEC7A, ADM, SELE, CCNL1, RHOH, SLCO4A1, IFIT2, IL10RA, IL1B, PTPRE, COL10A1, SAT1, AJM1, CDH8, CD274, PLXNA4, CPVL, TRIB1, RGS2, IKZF3, IRF1, COL7A1, MISP3, TMEM184A, IER2, ARL5B, JUNB, CXCL2, MYO18B, CTSG, RGS1, ADRB2, CDKN1A, LILRA6, HDC, TNFRSF10D, HOXB6, IL1RN, ZBTB16, ITGAL, PKHD1L1, PNLIPRP3, EGR1, RND1, LOC102724428, IER3, AMPD3, SLC2A3, FOSB, LCP2, ANLN, VEGFD, PYHIN1, VNN2, RANBP3L, CCL3L3, NOL12, DUSP2, HPGD, STYXL2, PMAIP1, CYTIP, COLEC10, LMO1, CPA3, OAS3, PHLDA1, SIGLEC1, EVI2B, ABCA9, NFIL3, ITGB8, HBEGF, SLC13A4, FFAR2, ADGRG3, CLSTN2, NR1D1, SOCS3, PIK3R5, ANGPT4, TNF, WFDC1, VWA1, MMP23B, ESR2, CCL2, FPR1, ADAM28, AGTR1, TULP2, MT1A, ZFP36, IFIT3, NFKBIZ, ZNF154, THEMIS2, IL10, IGSF10, TRIM63, PLEK, PER1, ALKAL2, SPRY1, TLR8, IL6, STK17B, FKBP5, PLCXD3, ABCB5, CMPK2, FRMPD3, IQCN
Column: Data_Sheet_1.CSV--geneid
Caption: HTSeq. Finally we identified 333 differentially expressed genes, including 87 up-regulated and 246 down-regulated (**Supplementary Data Sheet S1**)  Differentially expressed genes of VV and GSV from CAGB patients  Click here for additional data file

Genes (264): CSRNP1, SIGLEC1, SPRY1, GBP5, KIT, ACTA1, IGSF10, ETV7, KLF4, CCL3L1, HBEGF, TLR1, CD163, SGK1, OXTR, RASD1, IQCN, NR4A2, CXCR4, IFIT2, EIF4A1, IRF4, RGS1, ADAMTS4, DUSP1, SELL, HLA-DQA1, AMPD3, APOLD1, LILRA6, GRIN2B, BTG2, LYZ, FFAR2, RSAD2, RASGEF1B, HDC, RHEX, IKZF3, SLC5A7, TPSB2, HSH2D, FKBP5, IL10, CCBE1, TREM1, RGS2, JUNB, CCNL1, PTPRE, NAMPT, IL1B, IKZF1, TNFSF9, ABCA9, ABCB5, KLF15, CXCL3, PTGS2, CCL14, HOPX, PNLIPRP3, PKIA, SLC11A1, CTXN1, CXCL10, FADD, ZFP36, ESR2, STAT1, PLXNA4, DUSP2, RAB27B, CCL2, LOC102724428, ADM, CDH19, MYOC, ADH1B, TLR8, CHAC2, CLSTN2, MX2, ZNF154, ZBTB16, ADAMTS1, TPSAB1, ARL4C, ITGB8, RHOH, LILRB3, LCP1, ADGRG3, PTPRC, SLAMF7, SLC2A3, RGS16, CCIN, CTLA4, MYO18B, TAGAP, CMPK2, PRDM1, PRKG2, IL1RN, IRF1, MISFA, MCOLN2, IL33R, RIPOR3, AJM1, TASL, TRIB1, EVI2B, SIDT1, CADM3, ADAMTSL5, ACTC1, PLEK, ADAM28, B3GNT5, VNN2, STK17B, GADD45B, GPR183, CPA3, RNF157, CD274, OSM, IRF7, NLRP3, FCMR, MS4A2, JUN, SLCO4A1, SOCS3, NFIL3, CH25H, RANBP3L, TNFAIP3, NR4A1, PPP1R15A, CLEC7A, CEBPD, CCL8, SLC13A4, IER2, JAML, SAT1, TNFRSF10D, ANLN, LCP2, TULP2, GALNT15, HSPB3, PMAIP1, CPVL, LMO1, ADGRG4, RUBCNL, CCN1, TOX, ZNF671, MYC, PYHIN1, CNTF, PRLR, NFKBIZ, ST14, TNF, MAPK15, FOS, SERTAD1, IL10RA, EPSTI1, ERC2, NOL12, TRIM63, OAS3, HOXB6, FMO2, RBKS, NR1D1, ST3GAL5, COL7A1, IFIT3, VWA1, FOSB, CCL4L2, COLEC10, CR1, VEGFD, CCR1, ANGPT4, SH3RF2, GDF15, DUSP5, CDH8, PLCXD3, PLAUR, SLAMF6, SERPINA1, C5AR1, CP, TMEM184A, EGR3, MCL1, UFSP1, MTCL1, EGR1, ADRB2, ADA2, FPR1, CCL4, COL10A1, CD300E, LIF, PHLDA1, SLC25A25, CDKN1A, USP18, PNRC1, AGTR1, ATF3, ALKAL2, FOLH1, CCL4L1, FRMPD3, WFDC1, HSPB1, KLHL35, CYTIP, IER3, HPGD, PER1, FYB1, SAMSN1, CPNE6, THEMIS2, TMEM158, CXCL2, HES4, SYN3, EGR2, SELE, MT1A, RND1, CCL3L3, CD69, ARC, CXCL8, PIK3R5, CD83, PKHD1L1, MMP23B, LILRA1, HSD11B1, ARL5B, MSR1, ABCA6, IL6, TLR2, CTSG, ITGAL
Column: Data_Sheet_1.CSV--SYMBOL

Paper: PMC6433941
